Source: Rummagene, which extracts columns of genes from supplementary tables. Genes are given as human symbols even where the study used another organism, and not in the table's order.

Genes (1844): A2M AAK1 ABCA1 ABCB1 ABHD17A ABHD3 ABHD5 ABI3BP ABL2 ACAP1 ACOD1 ACOT7 ACP5 ACSL1 ACSL3 ACSL4 ACTA2 ACTB ADA ADAM19 ADAM9 ADAMTS1 ADAP2 ADCYAP1 ADD1 ADD3 ADGRE2 ADGRE5 ADGRG1 ADGRG3 ADH1B ADIRF ADM ADORA2A AEBP1 AGO2 AHNAK AIF1 AKAP9 AKNA AKR1A1 AKR1B1 AKR1C1 ALDH1A1 ALKBH7 ALOX5AP ALPL AMD1 AMPD3 ANGPTL1 ANK3 ANKH ANKLE2 ANKRD12 ANKRD28 ANKRD36C ANKRD44 ANP32A ANP32E ANPEP ANXA1 ANXA2 ANXA5 ANXA6 AP1B1 AP2A2 AP2M1 AP2S1 AP3M2 APBA2 APLP2 APMAP APOBEC3A APOBEC3G APOBR APOC1 APOD APOE APOL6 AQP9 ARAP2 AREG ARFGAP3 ARGLU1 ARHGAP15 ARHGAP18 ARHGAP25 ARHGAP26 ARHGAP30 ARHGAP9 ARHGDIB ARHGEF1 ARHGEF11 ARHGEF2 ARHGEF3 ARID4B ARID5B ARL2 ARL4C ARL5B ARL8B ARPC1B ARPC3 ARPC5 ARPC5L ARRB2 ASAH1 ASPH ASXL1 ATF3 ATF7IP ATG16L2 ATG2A ATM ATP13A3 ATP1B3 ATP2B1 ATP2B4 ATP5F1D ATP5MC1 ATP5MC2 ATP5MC3 ATP5MK ATP5PD ATP5PF ATP5PO ATP6V0A1 ATP6V0B ATP6V0C ATP6V0E1 ATP6V1C1 ATP6V1F ATP8A1 ATXN1 ATXN7 AUTS2 B2M B3GNT5 B4GALT1 B4GALT4 B4GALT5 BACE2 BACH1 BAG3 BASP1 BATF BAZ1A BCAT1 BCL11B BCL2 BCL2A1 BCL6 BEX3 BGN BICDL1 BID BIN2 BIRC2 BIRC3 BLVRA BLVRB BMP2K BNIP3L BORCS5 BPGM BPTF BRD1 BRD2 BRD9 BRI3 BTF3 BTG1 BTG2 BTG3 BTN3A1 BTN3A2 BUB3 C11orf96 C12orf57 C12orf75 C15orf61 C17orf67 C19orf38 C19orf53 C1QA C1QB C1QC C1QTNF1 C1R C1S C1orf162 C1orf21 C2 C21orf91 C3AR1 C5AR1 C7 C9orf72 C9orf78 CACYBP CALB2 CALD1 CALM1 CALM2 CALM3 CAMK4 CANX CAP1 CAPG CAPN2 CAPZB CARD11 CASP8 CAV1 CAVIN2 CBLB CCDC186 CCDC59 CCDC69 CCDC80 CCDC85B CCDC88A CCDC88C CCL18 CCL2 CCL20 CCL3 CCL3L1 CCL4 CCL4L2 CCL5 CCN3 CCN5 CCND2 CCND3 CCNH CCNL1 CCNT1 CCR1 CCR7 CCRL2 CCSER2 CCT4 CD14 CD163 CD164 CD2 CD226 CD247 CD28 CD300E CD302 CD320 CD36 CD37 CD3D CD3E CD3G CD4 CD40LG CD44 CD47 CD48 CD52 CD53 CD55 CD58 CD59 CD6 CD63 CD68 CD69 CD7 CD74 CD81 CD82 CD83 CD84 CD8A CD8B CD9 CD93 CD96 CD99 CDA CDC14A CDC40 CDC42SE1 CDC42SE2 CDK6 CDKN1A CDKN1B CDKN2D CDR2 CEBPB CEBPD CEBPZ CEMIP2 CENPC CEP78 CFAP97 CFH CFLAR CFP CHCHD2 CHD1 CHD2 CHD3 CHD4 CHML CHMP1B CHST12 CHST15 CIAO2B CIRBP CKAP4 CKLF CLCF1 CLDND1 CLEC2B CLEC2D CLEC4E CLEC7A CLIC1 CLIC3 CLIC4 CLK1 CLN8 CLTA CLTC CLU CMA1 CMC1 CMKLR1 CMTM2 CMTM6 CNDP2 CNOT6L CNRIP1 COBLL1 COL14A1 COL1A1 COL1A2 COL3A1 COL6A1 COL6A2 COL6A3 COLEC12 COLGALT1 COMMD6 COMT COPZ2 COQ7 CORO1A COTL1 COX17 COX4I1 COX5B COX6A1 COX7A2 COX7C COXFA4 COXFA4L3 CPA3 CPD CPM CPVL CR2 CRCP CREBZF CREG1 CREM CRIP1 CRTAM CRYAB CRYBG1 CSF1 CSF1R CSF3R CSGALNACT2 CSKMT CSNK1G3 CST3 CST7 CSTA CSTB CTHRC1 CTNNB1 CTSB CTSC CTSD CTSG CTSH CTSK CTSL CTSS CTSW CTSZ CUTA CWF19L2 CXCL1 CXCL14 CXCL2 CXCL3 CXCL5 CXCL8 CXCR2 CXCR4 CXCR6 CYBA CYBB CYFIP1 CYFIP2 CYLD CYP1B1 CYRIA CYTH1 CYTIP DAB2 DAD1 DAPL1 DCN DCXR DDIT3 DDT DDX21 DDX24 DDX39B DDX46 DDX5 DDX51 DDX6 DENND5A DGKZ DHX36 DIAPH1 DIP2A DLC1 DMTF1 DMXL2 DNAAF1 DNAJA1 DNAJA4 DNAJB1 DNAJB14 DNAJB6 DNAJC1 DNAJC11 DNMT1 DNTTIP2 DOCK4 DOCK5 DOK2 DOT1L DPM3 DPT DRAM1 DSE DSTN DTHD1 DUSP1 DUSP16 DUSP2 DUSP21 DUSP4 DUSP5 DUSP6 DYNLL1 DYNLL2 DYNLT2 EBP ECE1 ECM1 EDEM1 EDF1 EEF1A1 EEF1B2 EEF1D EEIG1 EFEMP1 EFHD2 EGR1 EHD1 EIF1 EIF1B EIF3G EIF3K EIF4A2 EIF4E EIF5 ELF1 ELL2 ELN ELOVL5 EMB EMILIN2 EML4 EMP1 ENC1 EOMES EPB41 EPB41L3 EPC1 EPS15 EPS8 EREG ERGIC1 ERH ERVK3-1 ESCO1 ETS1 ETS2 EVI2B EVL EXOSC8 EZR F13A1 F2R F3 FABP4 FABP5 FAM107B FAM117A FAM177A1 FAS FAU FBLN1 FBLN2 FBN1 FBXO32 FBXO34 FCAR FCER1A FCER1G FCGBP FCGR1A FCGR2A FCGR2B FCGR3A FCGR3B FCGRT FCHO2 FCMR FCN1 FCRL6 FDX1 FERMT2 FFAR2 FGD4 FGF7 FGFBP2 FGFR1OP2 FGL2 FGR FHL1 FILIP1L FIS1 FKBP11 FKBP1A FKBP5 FLNA FLT1 FLT3LG FMN1 FMNL1 FN1 FNBP4 FNDC3A FNDC3B FNIP2 FOLR2 FOS FOSB FOSL2 FOXO1 FOXO3 FOXP1 FPR1 FPR2 FPR3 FRMD4A FRMD4B FSTL1 FTH1 FTL FUBP1 FUCA1 FUCA2 FUNDC2 FUS FXYD1 FXYD5 FYB1 FYN G0S2 G3BP2 GAA GABARAP GABARAPL1 GABARAPL2 GADD45B GAPT GAS6 GATA2 GATA3 GBP2 GBP5 GCA GCC2 GCH1 GCLM GCSAML GFOD1 GIMAP4 GIMAP7 GJB2 GK GK5 GLMP GLRX GLS GLT1D1 GLUL GM2A GMFG GNAI1 GNAI2 GNG2 GNL3 GNLY GNPDA1 GNPTAB GOLGA8A GOLGA8B GPAT3 GPATCH8 GPBP1 GPCPD1 GPNMB GPR132 GPR171 GPR174 GPR183 GPR34 GPR65 GPR84 GPRIN3 GRAMD1A GRN GSAP GSN GSPT1 GSTM3 GSTM5 GSTO1 GSTP1 GTF2B GTF3A GTPBP1 GUK1 GXYLT1 GZMA GZMB GZMH GZMK GZMM H1-0 H1-3 H1-4 H2AC20 H2AC6 H2AZ1 H2AZ2 H2BC15 H3-3A H3-3B H3C4 H4C3 HAVCR2 HBEGF HCLS1 HCST HDC HECA HELB HELZ HERPUD2 HEXA HEXB HEXIM1 HIF1A HILPDA HINT1 HIPK2 HIVEP1 HIVEP2 HK2 HLA-A HLA-B HLA-C HLA-DMA HLA-DMB HLA-DPA1 HLA-DPB1 HLA-DRA HLA-DRB1 HLA-E HLA-F HMGB1 HMGB2 HMGN1 HMGN3 HMOX1 HNMT HNRNPA0 HNRNPA1 HNRNPA2B1 HNRNPA3 HNRNPAB HNRNPC HNRNPDL HNRNPL HNRNPLL HNRNPR HOPX HPGD HPGDS HRH2 HSD17B4 HSH2D HSP90AA1 HSP90AB1 HSPA5 HSPA8 HSPB1 HSPE1 HSPH1 HTRA1 ICAM1 ICAM3 ICOS ID3 IDH1 IDI1 IDS IER2 IER3 IER5 IFI30 IFITM1 IFITM2 IFNAR2 IFNG IFNGR2 IFRD1 IFT25 IGF1 IGFBP4 IGFBP5 IGFBP6 IGFBP7 IGSF6 IK IKZF1 IKZF3 IL10 IL13 IL13RA1 IL18R1 IL18RAP IL1A IL1B IL1R1 IL1R2 IL1RAP IL1RN IL23A IL2RB IL2RG IL32 IL33R IL4R IL6 IL6R IL7R INHBA INPP4B INSIG1 IPCEF1 IQGAP2 IRAG2 IRAK1 IRAK2 IRAK3 IRF1 ISCA1 ISG15 ISG20 ITGA4 ITGA5 ITGAL ITGAV ITGAX ITGB2 ITGB8 ITK ITM2A ITM2B ITM2C ITSN1 IVNS1ABP JAK1 JARID2 JDP2 JOSD1 JPT1 JUN JUNB JUND KANK1 KANSL1 KANSL2 KAT6B KCNE4 KCNJ15 KCTD12 KCTD20 KDM5A KDM6B KIF1B KIF21A KIF2A KIR2DL3 KIR2DL4 KIT KLF10 KLF13 KLF2 KLF3 KLF4 KLF6 KLHDC4 KLRB1 KLRC1 KLRC2 KLRC3 KLRC4 KLRD1 KLRF1 KLRG1 KLRK1 KMO KMT2A KMT2E KPNA2 KRR1 KRT10 KRTCAP2 KYNU LAG3 LAIR1 LAMP1 LAMP2 LAP3 LAPTM4A LAPTM5 LAT LAX1 LBH LBP LBR LCK LCP1 LCP2 LDHB LEO1 LEPROTL1 LGALS1 LGALS3 LGALS9 LGMN LHFPL2 LHFPL6 LILRA1 LILRA5 LILRB3 LILRB4 LILRB5 LIMA1 LIMD2 LIME1 LIMK2 LIMS1 LIN7A LIPA LITAF LLGL2 LMNB1 LNPEP LPCAT1 LPIN2 LPXN LRBA LRG1 LRP1 LRRFIP1 LRRK2 LSM14A LSM7 LSMEM1 LST1 LTA4H LTB LTC4S LUC7L3 LUM LXN LY6E LY6K LY96 LYAR LYPD3 LYVE1 LYZ MACF1 MACROH2A1 MAF MAFB MAFF MAFG MAN1A1 MAN2A2 MAN2B1 MAOB MAP1LC3B MAP2K1 MAP2K3 MAP3K2 MAP3K20 MAP3K8 MAP4K4 MAPK6 MAPKAPK2 MAPRE2 MARCKS MARCO MAST3 MATK MBD5 MBNL1 MBOAT7 MBP MCEMP1 MCOLN1 MCTP1 MCTP2 ME1 ME2 MED10 MED13 MEF2A MEF2C MEFV MEGF9 MEIS2 MERTK METRNL MEX3C MFAP5 MFSD1 MFSD2A MGAM MGAT1 MGP MGST1 MGST3 MIA3 MICOS10 MIER1 MIF MIS18BP1 MLLT6 MME MMP19 MMP2 MMP9 MNAT1 MNDA MPEG1 MPG MPHOSPH10 MPHOSPH8 MPP1 MPZL3 MRC1 MRPS21 MS4A2 MS4A4A MS4A6A MS4A7 MSI2 MSR1 MT-CO2 MT-CYB MT-ND2 MT-ND3 MT1A MT1E MT1M MT1X MT2A MTF1 MTFP1 MTSS1 MX2 MXD1 MXRA8 MYB MYBL1 MYL12A MYL12B MYL6 MYL9 MYO1F MYO1G MYO5A MYO9B MZT2A N4BP2L2 NAA38 NABP1 NACA NACA2 NAIP NAMPT NAP1L4 NASP NBN NBPF19 NCAM1 NCF2 NCF4 NCK1 NCK2 NCKAP1L NCOR2 NCR3 NDUFA1 NDUFA11 NDUFA12 NDUFA13 NDUFAF3 NDUFB11 NDUFB2 NDUFB4 NDUFB8 NDUFC2 NDUFS5 NDUFV2 NECAP1 NEDD8 NEDD9 NENF NFAT5 NFE2L2 NFIB NFIC NFKB1 NFKB2 NFKBIA NFKBIZ NFXL1 NIBAN1 NICOL1 NINJ1 NKG7 NKTR NLRP12 NLRP3 NME2 NMT2 NNMT NOP53 NOP56 NOP58 NOTCH2 NOVA1 NPC2 NPL NPM1 NQO2 NR3C1 NR4A3 NRIP1 NRP1 NRP2 NSD3 NSMCE1 NSMCE3 NUCB2 NUCKS1 NUCLEOLIN NUMB NUPR1 OCIAD2 ODC1 ODF2L OFD1 OGA OGFRL1 OLAH OLFML3 OLR1 OPTN ORAI1 OSCAR OSM OST4 OSTC OTOA OTUD1 OXNAD1 OXSR1 P2RY10 PA2G4 PALM2AKAP2 PARK7 PARP15 PARP8 PAXX PBX4 PBXIP1 PCOLCE PCSK7 PDCD4 PDE3B PDE4B PDE4D PDE4DIP PDE7A PDGFD PDK4 PDLIM1 PDLIM7 PEBP1 PELI1 PEPD PFKFB3 PFN1 PGD PGGHG PHACTR1 PHF1 PHF20 PHF20L1 PHLDA1 PHLDA2 PIK3AP1 PIK3IP1 PIK3R1 PIK3R5 PIM1 PIM2 PIM3 PIP4K2A PITPNC1 PLA2G2A PLAAT4 PLAC8 PLAC9 PLAUR PLCG2 PLCL2 PLD3 PLEK PLIN2 PLPP1 PLSCR1 PLTP PLXDC2 PLXNC1 PLXND1 PMAIP1 PMP22 PNISR PNMT PNN PNP PNPLA8 PNRC1 PNRC2 POLR2A POLR2B POLR2K POLR3GL PPA1 PPCDC PPDPF PPIB PPIF PPM1K PPP1R10 PPP1R15B PPP1R2 PPP1R21 PPP2R2B PPP2R5A PPP2R5C PPP3CA PPP4R2 PPT1 PRDM1 PRDM2 PRDX1 PRDX2 PRDX6 PRELID1 PRF1 PRG2 PRG4 PRKACB PRKCB PRKCH PRKX PRMT2 PROK2 PRP4K PRPF38B PRPS2 PRRX1 PSAP PSIP1 PSMA6 PSMB1 PSMB5 PSMB8 PSMB9 PSME1 PSME2 PTGDR PTGDS PTGER4 PTGES3 PTGS1 PTGS2 PTMA PTPN1 PTPN12 PTPN22 PTPN4 PTPN7 PTPRA PTPRC PTPRE PTTG1 PTX3 PURA PURB PYCARD PYHIN1 QPCT R3HDM4 RAB27A RAB27B RAB29 RAB32 RAB5C RAB5IF RAB8B RABAC1 RABGAP1L RABGEF1 RAC2 RALGAPA1 RALGDS RAN RANBP2 RAP1B RAP2B RAPGEF1 RAPGEF2 RARRES1 RARRES2 RASA3 RASAL3 RASGEF1B RASGRP1 RASGRP3 RASSF1 RASSF4 RASSF5 RB1 RB1CC1 RBIS RBM25 RBM33 RBM38 RBM39 RBM4 RBM41 RBM47 RBM8A RBMX RBPJ RCAN3 REL RESF1 RETN RFC1 RGCC RGL1 RGS1 RGS13 RGS18 RGS2 RGS21 RHEX RHOB RHOBTB3 RHOF RHOH RICTOR RILPL2 RIPOR2 RNASE1 RNASE2 RNASE6 RNASEH2C RNASEK RNASET2 RND3 RNF115 RNF125 RNF126 RNF13 RNF130 RNF144B RNF149 RNF166 RNF168 RNF19A RNF19B RNF213 RNH1 RO60 RORA RPA2 RPL10 RPL10A RPL11 RPL12 RPL13 RPL13A RPL14 RPL17 RPL18 RPL18A RPL19 RPL21 RPL22 RPL22L1 RPL23 RPL23A RPL24 RPL26 RPL27A RPL28 RPL29 RPL3 RPL30 RPL31 RPL32 RPL34 RPL35 RPL35A RPL36 RPL36A RPL36AL RPL37 RPL37A RPL39 RPL41 RPL5 RPL6 RPL7 RPL7A RPL8 RPLP0 RPLP1 RPLP2 RPS10 RPS11 RPS12 RPS13 RPS14 RPS15 RPS15A RPS16 RPS18 RPS19 RPS2 RPS21 RPS23 RPS24 RPS25 RPS26 RPS27 RPS27A RPS28 RPS29 RPS3 RPS3A RPS4X RPS4Y1 RPS5 RPS6 RPS7 RPS8 RPSA RRAD RSBN1 RSBN1L RSL24D1 RSRC2 RSRP1 RTN3 RUNX3 RWDD1 RYBP S100A11 S100A12 S100A13 S100A4 S100A6 S100A8 S100A9 S100B S100P S1PR4 S1PR5 SACM1L SAMD3 SAMD9 SAMHD1 SAMSN1 SAP18 SAP30 SARAF SAT1 SBDS SC5D SCARB2 SCG2 SCLT1 SDC4 SDCBP SEC11A SEC11C SEC22B SEC61B SEC61G SEC62 SELENOK SELENOM SELENOP SELENOW SELL SEMA4D SEMA6B SEPTIN1 SEPTIN6 SEPTIN7 SERBP1 SERF2 SERPINA1 SERPINA11 SERPINA3 SERPINB1 SERPINB11 SERPINB12 SERPINB2 SERPINB8 SERPINB9 SERPINF1 SERPING1 SERPINH1 SESTD1 SET SF1 SF3B6 SFRP1 SFRP2 SFRP4 SFXN1 SGK1 SH2D1A SH2D1B SH2D2A SH3BGRL SH3BGRL3 SH3BP5 SHTN1 SIGIRR SIGLEC1 SIGLEC6 SIPA1 SIPA1L1 SIRPA SIVA1 SKAP1 SKAP2 SKP1 SLA SLA2 SLAMF1 SLAMF7 SLC11A1 SLC11A2 SLC12A6 SLC15A4 SLC16A10 SLC16A6 SLC18A2 SLC1A3 SLC25A3 SLC25A37 SLC2A3 SLC2A6 SLC38A1 SLC38A11 SLC38A2 SLC39A10 SLC39A8 SLC40A1 SLC43A2 SLC43A3 SLC5A3 SLC7A11 SLC7A5 SLC7A8 SLC9D1 SLCO2B1 SLF1 SLFN12L SLFN13 SLFN5 SLPI SLTM SMAD7 SMAP2 SMARCA2 SMCHD1 SMS SMYD3 SNN SNRK SNRPB SNRPD1 SNRPD2 SNRPG SNU13 SNX2 SNX3 SNX6 SNX9 SOCS1 SOCS3 SOD1 SOD2 SOD3 SORL1 SOX4 SP100 SP140 SP140L SPAG9 SPARC SPARCL1 SPCS1 SPCS2 SPHK1 SPI1 SPN SPOCK2 SPON2 SPP1 SPRY1 SPTAN1 SPTBN1 SQSTM1 SRGN SRI SRP14 SRPX SRRM1 SRRT SRSF10 SRSF11 SRSF2 SRSF5 SRSF7 SSH2 SSR2 SSR4 STAB1 STAT3 STAT4 STAT5A STEAP4 STIM2 STK10 STK17A STK17B STK38 STK39 STK4 STK40 STMN1 STX11 STX7 STXBP2 STXBP6 SUB1 SULF2 SUMO2 SUN2 SVIP SYAP1 SYK SYNE1 SYNE2 SYNRG SYTL1 SYTL2 SYTL3 TACC1 TAF1D TAF7 TAGAP TAGLN TALDO1 TAOK3 TAP1 TAPBP TARS3 TBC1D10C TBCA TBCC TBX21 TBXAS1 TC2N TCF25 TCF7 TCN2 TECPR2 TENT5A TENT5C TERF1 TERF2IP TESC TET2 TFDP2 TFPI TFRC TGFB1 TGFBI TGFBR1 TGFBR3 THAP2 THBD THBS1 THEMIS THY1 TIFA TIGIT TIMP1 TIMP2 TIMP3 TIPARP TJP2 TKT TLE1 TLE3 TLE4 TLE5 TLNRD1 TLR2 TLR4 TMA7 TMCC3 TMEM123 TMEM154 TMEM176A TMEM176B TMEM238 TMEM258 TMEM45A TMIGD2 TMIGD3 TMOD1 TMPO TMSB10 TMSB4X TMT1A TMX4 TNF TNFAIP2 TNFAIP3 TNFAIP6 TNFAIP8 TNFRSF18 TNFRSF1B TNFRSF9 TNFSF10 TNFSF13 TNFSF14 TNIK TNIP1 TNIP3 TNRC6B TNS3 TOB1 TOMM6 TOMM7 TP53INP1 TPI1 TPM2 TPM4 TPP1 TPRA1 TPSAB1 TPSB2 TPSD1 TRAF1 TRAF3IP3 TRAPPC10 TRAPPC2B TRAPPC5 TRAT1 TREM1 TREM2 TRGC1 TRIB1 TRIM22 TRIP10 TRIR TRMT10C TRMT112 TSC22D3 TSEN54 TSPAN4 TSPO TSPYL2 TSTD1 TTC14 TTC38 TTC39C TTN TTYH3 TUBA1A TUBA4A TUBB4B TUT4 TXK TXN TXNIP TYMP TYROBP U2SURP UBALD2 UBB UBE2D1 UBE2D2 UBE2J1 UBE2S UBL5 UCP2 UGP2 UHMK1 UNC93B1 UPP1 UQCRH UQCRQ URI1 USP12 USP15 USP16 USP3 UTRN VAMP2 VAMP8 VAV3 VCAN VEGFA VIM VMP1 VNN1 VNN2 VPS28 VPS37B VSIG4 VSIR VWA5A WASHC4 WDR33 WDR83OS WLS WNK3 WTAP XCL1 XCL2 XRN1 YBX1 YES1 YPEL1 YPEL3 YPEL5 ZAP70 ZBTB1 ZBTB11 ZBTB43 ZC3H12C ZC3H12D ZC3HAV1 ZEB1 ZEB2 ZFAND2A ZFAND5 ZFHX3 ZFP36L1 ZFP36L2 ZFX ZFYVE16 ZNF143 ZNF217 ZNF267 ZNF331 ZNF394 ZNF593 ZNF721 ZNF831 ZNF91 ZNRF1 ZRANB2
Column: pone.0296264.s012.xlsx-S5_File_Immune_Cells-Unnamed_0

Genes (1830): A2M AAK1 ABCA1 ABCB1 ABHD17A ABHD3 ABHD5 ABI3BP ABL2 ACAP1 ACOD1 ACOT7 ACP5 ACSL1 ACSL3 ACSL4 ACTA2 ACTB ADA ADAM19 ADAM9 ADAMTS1 ADAP2 ADCYAP1 ADD1 ADD3 ADGRE2 ADGRE5 ADGRG1 ADGRG3 ADH1B ADIRF ADM ADORA2A AEBP1 AGO2 AHNAK AIF1 AKAP9 AKNA AKR1A1 AKR1B1 AKR1C1 ALDH1A1 ALKBH7 ALOX5AP ALPL AMD1 AMPD3 ANGPTL1 ANK3 ANKH ANKLE2 ANKRD12 ANKRD28 ANKRD36C ANKRD44 ANP32A ANP32E ANPEP ANXA1 ANXA2 ANXA5 ANXA6 AP1B1 AP2A2 AP2M1 AP2S1 AP3M2 APBA2 APLP2 APMAP APOBEC3A APOBEC3G APOBR APOC1 APOD APOE APOL6 AQP9 ARAP2 AREG ARFGAP3 ARGLU1 ARHGAP15 ARHGAP18 ARHGAP25 ARHGAP26 ARHGAP30 ARHGAP9 ARHGDIB ARHGEF1 ARHGEF2 ARHGEF3 ARID4B ARID5B ARL2 ARL4C ARL5B ARL8B ARPC1B ARPC3 ARPC5 ARPC5L ARRB2 ASAH1 ASPH ASXL1 ATF3 ATF7IP ATG16L2 ATG2A ATM ATP13A3 ATP1B3 ATP2B1 ATP2B4 ATP5F1D ATP5MC1 ATP5MC2 ATP5MC3 ATP5MK ATP5PD ATP5PF ATP5PO ATP6V0A1 ATP6V0B ATP6V0C ATP6V0E1 ATP6V1C1 ATP6V1F ATP8A1 ATXN1 ATXN7 AUTS2 B2M B3GNT5 B4GALT1 B4GALT4 B4GALT5 BACE2 BACH1 BAG3 BASP1 BATF BAZ1A BCAT1 BCL11B BCL2 BCL2A1 BCL6 BEX3 BGN BICDL1 BID BIN2 BIRC2 BIRC3 BLVRA BLVRB BMP2K BNIP3L BORCS5 BPGM BPTF BRD1 BRD2 BRD9 BRI3 BTF3 BTG1 BTG2 BTG3 BTN3A1 BTN3A2 BUB3 C11orf96 C12orf57 C12orf75 C15orf61 C17orf67 C19orf38 C19orf53 C1QA C1QB C1QC C1QTNF1 C1R C1S C1orf162 C1orf21 C2 C21orf91 C3AR1 C5AR1 C7 C9orf72 C9orf78 CACYBP CALB2 CALD1 CALM1 CALM2 CALM3 CAMK4 CANX CAP1 CAPG CAPN2 CAPZB CARD11 CASP8 CAV1 CAVIN2 CBLB CCDC186 CCDC59 CCDC69 CCDC80 CCDC85B CCDC88A CCDC88C CCL18 CCL2 CCL20 CCL3 CCL3L1 CCL4 CCL4L2 CCL5 CCN3 CCN5 CCND2 CCND3 CCNH CCNL1 CCNT1 CCR1 CCR7 CCRL2 CCSER2 CCT4 CD14 CD163 CD164 CD2 CD226 CD247 CD28 CD300E CD302 CD320 CD36 CD37 CD3D CD3E CD3G CD4 CD40LG CD44 CD47 CD48 CD52 CD53 CD55 CD58 CD59 CD6 CD63 CD68 CD69 CD7 CD74 CD81 CD82 CD83 CD84 CD8A CD8B CD9 CD93 CD96 CD99 CDA CDC14A CDC40 CDC42SE1 CDC42SE2 CDK6 CDKN1A CDKN1B CDKN2D CDR2 CEBPB CEBPD CEBPZ CEMIP2 CENPC CEP78 CFAP97 CFH CFLAR CFP CHCHD2 CHD1 CHD2 CHD3 CHD4 CHML CHMP1B CHST12 CHST15 CIAO2B CIRBP CKAP4 CKLF CLCF1 CLDND1 CLEC2B CLEC2D CLEC4E CLEC7A CLIC1 CLIC3 CLIC4 CLK1 CLN8 CLTA CLTC CLU CMA1 CMC1 CMKLR1 CMTM2 CMTM6 CNDP2 CNOT6L CNRIP1 COBLL1 COL14A1 COL1A1 COL1A2 COL3A1 COL6A1 COL6A2 COL6A3 COLEC12 COLGALT1 COMMD6 COMT COPZ2 COQ7 CORO1A COTL1 COX17 COX4I1 COX5B COX6A1 COX7A2 COX7C COXFA4 COXFA4L3 CPA3 CPD CPM CPVL CRCP CREBZF CREG1 CREM CRIP1 CRTAM CRYAB CRYBG1 CSF1 CSF1R CSF3R CSGALNACT2 CSKMT CSNK1G3 CST3 CST7 CSTA CSTB CTHRC1 CTNNB1 CTSB CTSC CTSD CTSG CTSH CTSK CTSL CTSS CTSW CTSZ CUTA CWF19L2 CXCL1 CXCL14 CXCL2 CXCL3 CXCL5 CXCL8 CXCR2 CXCR4 CXCR6 CYBA CYBB CYFIP1 CYFIP2 CYLD CYP1B1 CYRIA CYTH1 CYTIP DAB2 DAD1 DAPL1 DCN DCXR DDIT3 DDT DDX21 DDX24 DDX39B DDX46 DDX5 DDX6 DENND5A DGKZ DHX36 DIAPH1 DIP2A DLC1 DMTF1 DMXL2 DNAAF1 DNAJA1 DNAJA4 DNAJB1 DNAJB14 DNAJB6 DNAJC1 DNMT1 DNTTIP2 DOCK4 DOCK5 DOK2 DOT1L DPM3 DPT DRAM1 DSE DSTN DTHD1 DUSP1 DUSP16 DUSP2 DUSP4 DUSP5 DUSP6 DYNLL1 DYNLL2 DYNLT2 EBP ECE1 ECM1 EDEM1 EDF1 EEF1A1 EEF1B2 EEF1D EEIG1 EFEMP1 EFHD2 EGR1 EHD1 EIF1 EIF1B EIF3G EIF3K EIF4A2 EIF4E EIF5 ELF1 ELL2 ELN ELOVL5 EMB EMILIN2 EML4 EMP1 ENC1 EOMES EPB41 EPB41L3 EPC1 EPS15 EPS8 EREG ERGIC1 ERH ERVK3-1 ESCO1 ETS1 ETS2 EVI2B EVL EXOSC8 EZR F13A1 F2R F3 FABP4 FABP5 FAM107B FAM117A FAM177A1 FAS FAU FBLN1 FBLN2 FBN1 FBXO32 FBXO34 FCAR FCER1A FCER1G FCGBP FCGR1A FCGR2A FCGR2B FCGR3A FCGR3B FCGRT FCHO2 FCMR FCN1 FCRL6 FDX1 FERMT2 FFAR2 FGD4 FGF7 FGFBP2 FGFR1OP2 FGL2 FGR FHL1 FILIP1L FIS1 FKBP11 FKBP1A FKBP5 FLNA FLT1 FLT3LG FMN1 FMNL1 FN1 FNBP4 FNDC3A FNDC3B FNIP2 FOLR2 FOS FOSB FOSL2 FOXO1 FOXO3 FOXP1 FPR1 FPR2 FPR3 FRMD4A FRMD4B FSTL1 FTH1 FTL FUBP1 FUCA1 FUCA2 FUNDC2 FUS FXYD1 FXYD5 FYB1 FYN G0S2 G3BP2 GAA GABARAP GABARAPL1 GABARAPL2 GADD45B GAPT GAS6 GATA2 GATA3 GBP2 GBP5 GCA GCC2 GCH1 GCLM GCSAML GFOD1 GIMAP4 GIMAP7 GJB2 GK GK5 GLMP GLRX GLS GLT1D1 GLUL GM2A GMFG GNAI1 GNAI2 GNG2 GNL3 GNLY GNPDA1 GNPTAB GOLGA8A GOLGA8B GPAT3 GPATCH8 GPBP1 GPCPD1 GPNMB GPR132 GPR171 GPR174 GPR183 GPR34 GPR65 GPR84 GPRIN3 GRAMD1A GRN GSAP GSN GSPT1 GSTM3 GSTM5 GSTO1 GSTP1 GTF2B GTF3A GTPBP1 GUK1 GXYLT1 GZMA GZMB GZMH GZMK GZMM H1-0 H1-3 H1-4 H2AC20 H2AC6 H2AZ1 H2AZ2 H2BC15 H3-3A H3-3B H3C4 H4C3 HAVCR2 HBEGF HCLS1 HCST HDC HECA HELB HELZ HERPUD2 HEXA HEXB HEXIM1 HIF1A HILPDA HINT1 HIPK2 HIVEP1 HIVEP2 HK2 HLA-A HLA-B HLA-C HLA-DMA HLA-DMB HLA-DPA1 HLA-DPB1 HLA-DRA HLA-DRB1 HLA-E HLA-F HMGB1 HMGB2 HMGN1 HMGN3 HMOX1 HNMT HNRNPA0 HNRNPA1 HNRNPA2B1 HNRNPA3 HNRNPAB HNRNPC HNRNPDL HNRNPL HNRNPLL HNRNPR HOPX HPGD HPGDS HRH2 HSD17B4 HSH2D HSP90AA1 HSP90AB1 HSPA5 HSPA8 HSPB1 HSPE1 HSPH1 HTRA1 ICAM1 ICAM3 ICOS ID3 IDH1 IDI1 IDS IER2 IER3 IER5 IFI30 IFITM1 IFITM2 IFNAR2 IFNG IFNGR2 IFRD1 IGF1 IGFBP4 IGFBP5 IGFBP6 IGFBP7 IGSF6 IK IKZF1 IKZF3 IL10 IL13 IL13RA1 IL18R1 IL18RAP IL1A IL1B IL1R1 IL1R2 IL1RAP IL1RN IL23A IL2RB IL2RG IL32 IL33R IL4R IL6 IL6R IL7R INHBA INPP4B INSIG1 IPCEF1 IQGAP2 IRAG2 IRAK1 IRAK2 IRAK3 IRF1 ISCA1 ISG15 ISG20 ITGA4 ITGA5 ITGAL ITGAV ITGAX ITGB2 ITGB8 ITK ITM2A ITM2B ITM2C ITSN1 IVNS1ABP JAK1 JARID2 JDP2 JOSD1 JPT1 JUN JUNB JUND KANK1 KANSL1 KANSL2 KAT6B KCNE4 KCNJ15 KCTD12 KCTD20 KDM5A KDM6B KIF1B KIF21A KIF2A KIR2DL3 KIR2DL4 KIT KLF10 KLF13 KLF2 KLF3 KLF4 KLF6 KLHDC4 KLRB1 KLRC1 KLRC2 KLRC3 KLRC4 KLRD1 KLRF1 KLRG1 KLRK1 KMO KMT2A KMT2E KPNA2 KRR1 KRT10 KRTCAP2 KYNU LAG3 LAIR1 LAMP1 LAMP2 LAP3 LAPTM4A LAPTM5 LAT LAX1 LBH LBP LBR LCK LCP1 LCP2 LDHB LEO1 LEPROTL1 LGALS1 LGALS3 LGALS9 LGMN LHFPL2 LHFPL6 LILRA1 LILRA5 LILRB3 LILRB4 LILRB5 LIMA1 LIMD2 LIME1 LIMK2 LIMS1 LIN7A LIPA LITAF LLGL2 LMNB1 LNPEP LPCAT1 LPIN2 LPXN LRBA LRG1 LRP1 LRRFIP1 LRRK2 LSM14A LSM7 LSMEM1 LST1 LTA4H LTB LTC4S LUC7L3 LUM LXN LY6E LY6K LY96 LYAR LYPD3 LYVE1 LYZ MACF1 MACROH2A1 MAF MAFB MAFF MAFG MAN1A1 MAN2A2 MAN2B1 MAOB MAP1LC3B MAP2K1 MAP2K3 MAP3K2 MAP3K20 MAP3K8 MAP4K4 MAPK6 MAPKAPK2 MAPRE2 MARCKS MARCO MAST3 MATK MBD5 MBNL1 MBOAT7 MBP MCEMP1 MCOLN1 MCTP1 MCTP2 ME1 ME2 MED10 MED13 MEF2A MEF2C MEFV MEGF9 MEIS2 MERTK METRNL MEX3C MFAP5 MFSD1 MFSD2A MGAM MGAT1 MGP MGST1 MGST3 MIA3 MICOS10 MIER1 MIF MIS18BP1 MLLT6 MME MMP19 MMP2 MMP9 MNAT1 MNDA MPEG1 MPG MPHOSPH10 MPHOSPH8 MPP1 MPZL3 MRC1 MRPS21 MS4A2 MS4A4A MS4A6A MS4A7 MSI2 MSR1 MT-CO2 MT-CYB MT-ND2 MT-ND3 MT1A MT1E MT1M MT1X MT2A MTF1 MTFP1 MTSS1 MX2 MXD1 MXRA8 MYB MYBL1 MYL12A MYL12B MYL6 MYL9 MYO1F MYO1G MYO5A MYO9B MZT2A N4BP2L2 NAA38 NABP1 NACA NAIP NAMPT NAP1L4 NASP NBN NBPF19 NCAM1 NCF2 NCF4 NCK1 NCK2 NCKAP1L NCOR2 NCR3 NDUFA1 NDUFA11 NDUFA12 NDUFA13 NDUFAF3 NDUFB11 NDUFB2 NDUFB4 NDUFB8 NDUFC2 NDUFS5 NDUFV2 NECAP1 NEDD8 NEDD9 NENF NFAT5 NFE2L2 NFIB NFIC NFKB1 NFKB2 NFKBIA NFKBIZ NFXL1 NIBAN1 NICOL1 NINJ1 NKG7 NKTR NLRP12 NLRP3 NME2 NMT2 NNMT NOP53 NOP56 NOP58 NOTCH2 NOVA1 NPC2 NPL NPM1 NQO2 NR3C1 NR4A3 NRIP1 NRP1 NRP2 NSD3 NSMCE1 NSMCE3 NUCB2 NUCKS1 NUCLEOLIN NUMB NUPR1 OCIAD2 ODC1 ODF2L OFD1 OGA OGFRL1 OLAH OLFML3 OLR1 OPTN ORAI1 OSCAR OSM OST4 OSTC OTOA OTUD1 OXNAD1 OXSR1 P2RY10 PA2G4 PALM2AKAP2 PARK7 PARP15 PARP8 PAXX PBX4 PBXIP1 PCOLCE PCSK7 PDCD4 PDE3B PDE4B PDE4D PDE4DIP PDE7A PDGFD PDK4 PDLIM1 PDLIM7 PEBP1 PELI1 PEPD PFKFB3 PFN1 PGD PGGHG PHACTR1 PHF1 PHF20 PHF20L1 PHLDA1 PHLDA2 PIK3AP1 PIK3IP1 PIK3R1 PIK3R5 PIM1 PIM2 PIM3 PIP4K2A PITPNC1 PLA2G2A PLAAT4 PLAC8 PLAC9 PLAUR PLCG2 PLCL2 PLD3 PLEK PLIN2 PLPP1 PLSCR1 PLTP PLXDC2 PLXNC1 PLXND1 PMAIP1 PMP22 PNISR PNMT PNN PNP PNPLA8 PNRC1 PNRC2 POLR2A POLR2B POLR2K POLR3GL PPA1 PPCDC PPDPF PPIB PPIF PPM1K PPP1R10 PPP1R15B PPP1R2 PPP2R2B PPP2R5A PPP2R5C PPP3CA PPP4R2 PPT1 PRDM1 PRDM2 PRDX1 PRDX2 PRDX6 PRELID1 PRF1 PRG2 PRG4 PRKACB PRKCB PRKCH PRKX PRMT2 PROK2 PRP4K PRPF38B PRPS2 PRRX1 PSAP PSIP1 PSMA6 PSMB1 PSMB5 PSMB8 PSMB9 PSME1 PSME2 PTGDR PTGDS PTGER4 PTGES3 PTGS1 PTGS2 PTMA PTPN1 PTPN12 PTPN22 PTPN4 PTPN7 PTPRA PTPRC PTPRE PTTG1 PTX3 PURA PURB PYCARD PYHIN1 QPCT R3HDM4 RAB27A RAB27B RAB29 RAB32 RAB5C RAB5IF RAB8B RABAC1 RABGAP1L RABGEF1 RAC2 RALGAPA1 RALGDS RAN RANBP2 RAP1B RAP2B RAPGEF1 RAPGEF2 RARRES1 RARRES2 RASA3 RASAL3 RASGEF1B RASGRP1 RASGRP3 RASSF1 RASSF4 RASSF5 RB1 RB1CC1 RBIS RBM25 RBM33 RBM38 RBM39 RBM4 RBM47 RBM8A RBMX RBPJ RCAN3 REL RESF1 RETN RFC1 RGCC RGL1 RGS1 RGS13 RGS18 RGS2 RHEX RHOB RHOBTB3 RHOF RHOH RICTOR RILPL2 RIPOR2 RNASE1 RNASE2 RNASE6 RNASEH2C RNASEK RNASET2 RND3 RNF115 RNF125 RNF126 RNF13 RNF130 RNF144B RNF149 RNF166 RNF168 RNF19A RNF19B RNF213 RNH1 RO60 RORA RPA2 RPL10 RPL10A RPL11 RPL12 RPL13 RPL13A RPL14 RPL17 RPL18 RPL18A RPL19 RPL21 RPL22 RPL22L1 RPL23 RPL23A RPL24 RPL26 RPL27A RPL28 RPL29 RPL3 RPL30 RPL31 RPL32 RPL34 RPL35 RPL35A RPL36 RPL36A RPL36AL RPL37 RPL37A RPL39 RPL41 RPL5 RPL6 RPL7 RPL7A RPL8 RPLP0 RPLP1 RPLP2 RPS10 RPS11 RPS12 RPS13 RPS14 RPS15 RPS15A RPS16 RPS18 RPS19 RPS2 RPS21 RPS23 RPS24 RPS25 RPS26 RPS27 RPS27A RPS28 RPS29 RPS3 RPS3A RPS4X RPS4Y1 RPS5 RPS6 RPS7 RPS8 RPSA RRAD RSBN1 RSBN1L RSL24D1 RSRC2 RSRP1 RTN3 RUNX3 RWDD1 RYBP S100A11 S100A12 S100A13 S100A4 S100A6 S100A8 S100A9 S100B S100P S1PR4 S1PR5 SACM1L SAMD3 SAMD9 SAMHD1 SAMSN1 SAP18 SAP30 SARAF SAT1 SBDS SC5D SCARB2 SCG2 SCLT1 SDC4 SDCBP SEC11A SEC11C SEC22B SEC61B SEC61G SEC62 SELENOK SELENOM SELENOP SELENOW SELL SEMA4D SEMA6B SEPTIN1 SEPTIN6 SEPTIN7 SERBP1 SERF2 SERPINA1 SERPINA3 SERPINB1 SERPINB2 SERPINB8 SERPINB9 SERPINF1 SERPING1 SERPINH1 SESTD1 SET SF1 SF3B6 SFRP1 SFRP2 SFRP4 SFXN1 SGK1 SH2D1A SH2D1B SH2D2A SH3BGRL SH3BGRL3 SH3BP5 SHTN1 SIGIRR SIGLEC1 SIGLEC6 SIPA1 SIPA1L1 SIRPA SIVA1 SKAP1 SKAP2 SKP1 SLA SLA2 SLAMF1 SLAMF7 SLC11A1 SLC11A2 SLC12A6 SLC15A4 SLC16A10 SLC16A6 SLC18A2 SLC1A3 SLC25A3 SLC25A37 SLC2A3 SLC2A6 SLC38A1 SLC38A2 SLC39A10 SLC39A8 SLC40A1 SLC43A2 SLC43A3 SLC5A3 SLC7A11 SLC7A5 SLC7A8 SLC9D1 SLCO2B1 SLF1 SLFN12L SLFN13 SLFN5 SLPI SLTM SMAD7 SMAP2 SMARCA2 SMCHD1 SMS SMYD3 SNN SNRK SNRPB SNRPD1 SNRPD2 SNRPG SNU13 SNX2 SNX3 SNX6 SNX9 SOCS1 SOCS3 SOD1 SOD2 SOD3 SORL1 SOX4 SP100 SP140 SP140L SPAG9 SPARC SPARCL1 SPCS1 SPCS2 SPHK1 SPI1 SPN SPOCK2 SPON2 SPP1 SPRY1 SPTAN1 SPTBN1 SQSTM1 SRGN SRI SRP14 SRPX SRRM1 SRRT SRSF10 SRSF11 SRSF2 SRSF5 SRSF7 SSH2 SSR2 SSR4 STAB1 STAT3 STAT4 STAT5A STEAP4 STIM2 STK10 STK17A STK17B STK38 STK39 STK4 STK40 STMN1 STX11 STX7 STXBP2 STXBP6 SUB1 SULF2 SUMO2 SUN2 SVIP SYAP1 SYK SYNE1 SYNE2 SYNRG SYTL1 SYTL2 SYTL3 TACC1 TAF1D TAF7 TAGAP TAGLN TALDO1 TAOK3 TAP1 TAPBP TARS3 TBC1D10C TBCA TBCC TBX21 TBXAS1 TC2N TCF25 TCF7 TCN2 TECPR2 TENT5A TENT5C TERF1 TERF2IP TESC TET2 TFDP2 TFPI TFRC TGFB1 TGFBI TGFBR1 TGFBR3 THAP2 THBD THBS1 THEMIS THY1 TIFA TIGIT TIMP1 TIMP2 TIMP3 TIPARP TJP2 TKT TLE1 TLE3 TLE4 TLE5 TLNRD1 TLR2 TLR4 TMA7 TMCC3 TMEM123 TMEM154 TMEM176A TMEM176B TMEM238 TMEM258 TMEM45A TMIGD2 TMIGD3 TMOD1 TMPO TMSB10 TMSB4X TMT1A TMX4 TNF TNFAIP2 TNFAIP3 TNFAIP6 TNFAIP8 TNFRSF18 TNFRSF1B TNFRSF9 TNFSF10 TNFSF13 TNFSF14 TNIK TNIP1 TNIP3 TNRC6B TNS3 TOB1 TOMM6 TOMM7 TP53INP1 TPI1 TPM2 TPM4 TPP1 TPRA1 TPSAB1 TPSB2 TPSD1 TRAF1 TRAF3IP3 TRAPPC10 TRAPPC2B TRAPPC5 TRAT1 TREM1 TREM2 TRGC1 TRIB1 TRIM22 TRIP10 TRIR TRMT10C TRMT112 TSC22D3 TSEN54 TSPAN4 TSPO TSPYL2 TSTD1 TTC14 TTC38 TTC39C TTN TTYH3 TUBA1A TUBA4A TUBB4B TUT4 TXK TXN TXNIP TYMP TYROBP U2SURP UBALD2 UBB UBE2D1 UBE2D2 UBE2J1 UBE2S UBL5 UCP2 UGP2 UHMK1 UNC93B1 UPP1 UQCRH UQCRQ URI1 USP12 USP15 USP16 USP3 UTRN VAMP2 VAMP8 VAV3 VCAN VEGFA VIM VMP1 VNN1 VNN2 VPS28 VPS37B VSIG4 VSIR VWA5A WASHC4 WDR33 WDR83OS WLS WNK3 WTAP XCL1 XCL2 XRN1 YBX1 YES1 YPEL1 YPEL3 YPEL5 ZAP70 ZBTB1 ZBTB11 ZBTB43 ZC3H12C ZC3H12D ZC3HAV1 ZEB1 ZEB2 ZFAND2A ZFAND5 ZFHX3 ZFP36L1 ZFP36L2 ZFX ZFYVE16 ZNF143 ZNF217 ZNF267 ZNF331 ZNF394 ZNF593 ZNF721 ZNF831 ZNF91 ZNRF1 ZRANB2
Column: pone.0296264.s012.xlsx-S5_File_Immune_Cells-gene

Paper: PMC10783777 (part 3 of 3)
